Paper: PMC6984796 (part 10 of 16)
Source: Rummagene, which extracts columns of genes from supplementary tables. Genes are given as human symbols even where the study used another organism, and not in the table's order.

Column: Supplementary_Data2.xlsx-Hx_scr_LNCaP-ENSEMBL
Caption: expressed between siMB and MB+ control cells under equivalent oxygen conditions (Tables I and **SI**)
Genes (2119): A2ML1, AAGAB, AAK1, AAMP, AARS1, ABAT, ABCA2, ABCA5, ABCA7, ABCC1, ABCC4, ABCF1, ABHD11, ABHD6, ABI1, ABL1, ABRAXAS2, ACAA1, ACADSB, ACADVL, ACAT2, ACBD3, ACER3, ACIN1, ACLY, ACOT2, ACOT7, ACOT8, ACOX1, ACP1, ACP6, ACSL3, ACTG1, ACTMAP, ACTR1B, ACTR5, ADAM15, ADAMTS1, ADAR, ADCK2, ADGRG6, ADH5, ADPGK, ADRB2, AEN, AFF3, AGA, AGGF1, AGO4, AGRN, AHDC1, AHNAK, AIFM1, AIG1, AIP, AKAP10, AKAP12, AKAP17A, AKAP8L, AKAP9, AKIP1, ALCAM, ALDH18A1, ALDH1B1, ALDH3B2, ALG11, ALG2, ALKBH2, ALKBH3, ALKBH7, AMZ2, ANAPC1, ANGEL1, ANK3, ANKIB1, ANKLE2, ANKRD11, ANKRD13C, ANKRD17, ANKRD28, ANKRD37, ANKS1A, ANKZF1, ANLN, ANO10, ANP32B, ANXA11, ANXA7, AP1B1, AP1G1, AP1M2, AP2A2, AP3D1, AP3M1, AP5M1, APBB3, APEH, APIP, APMAP, APOBEC3B, APOL2, APOL3, APP, APRT, AR, ARAF, ARCN1, ARF1, ARFGAP2, ARFGAP3, ARFGEF3, ARHGAP11A, ARHGAP17, ARHGAP21, ARHGAP28, ARHGAP29, ARHGAP6, ARHGEF10, ARHGEF11, ARHGEF16, ARHGEF19, ARID1B, ARL6IP5, ARRDC1, ARSA, ARSB, ARSD, ARVCF, ASAH1, ASAP1, ASCC2, ASCC3, ASH1L, ASMTL, ASNS, ASNSD1, ASPM, ASPSCR1, ASXL1, ATAD2, ATAD3A, ATF4, ATF6, ATF6B, ATF7IP, ATG5, ATIC, ATL2, ATMIN, ATOSA, ATP11A, ATP1B1, ATP1B3, ATP23, ATP2C1, ATP2C2, ATP5F1A, ATP5IF1, ATP5ME, ATP5MG, ATP5MK, ATP5PB, ATP5PO, ATP6AP1, ATP6V0A1, ATP6V0D1, ATPAF1, ATR, ATRAID, ATRX, ATXN10, ATXN7, ATXN7L3, AUP1, AURKA, AURKB, AVL9, B4GALNT1, B4GALT4, B4GAT1, BAG3, BAG4, BAG6, BAIAP3, BANP, BAZ1A, BAZ1B, BBS2, BBS4, BCAR1, BCL2L13, BCR, BCS1L, BDP1, BFAR, BHLHE40, BIRC6, BLTP1, BLVRA, BMPR2, BNIP1, BNIP3, BOD1L1, BPNT1, BRAT1, BRCA2, BRWD1, BTBD7, BTBD9, BTD, BTF3, BTN2A1, BTN3A1, BUB1, BUB1B, C11orf24, C11orf68, C12orf76, C17orf58, C18orf21, C1RL, C1orf116, C1orf174, C1orf35, C20orf96, C21orf58, C2orf76, C3orf18, C3orf38, C5orf22, CABIN1, CADM4, CALM3, CALR, CAMKK2, CAMSAP2, CAMTA1, CAND1, CAP1, CAPN1, CAPN10, CAPN13, CAPN2, CAPRIN1, CAPRIN2, CAPZA1, CAPZA2, CAPZB, CARD19, CARS2, CAST, CBR4, CBX3, CBX8, CC2D1A, CCAR1, CCDC125, CCDC137, CCDC14, CCDC159, CCDC18, CCDC186, CCDC57, CCDC66, CCDC71, CCDC78, CCDC88B, CCDC88C, CCDC90B, CCDC91, CCDC92, CCHCR1, CCNA2, CCND3, CCNG2, CCNL1, CCNL2, CCT2, CCT5, CCT6A, CCT8, CCZ1, CCZ1B, CD320, CD46, CD63, CD9, CDC42BPA, CDC42BPB, CDCP1, CDH1, CDH26, CDIPT, CDK1, CDK11B, CDK19, CDK4, CDK5RAP2, CDK5RAP3, CDK7, CDK9, CDKN1A, CDKN1B, CDT1, CEBPZ, CEMIP2, CENPF, CENPW, CENPX, CEP131, CEP164, CEP170B, CEP192, CEP295, CEP44, CEP55, CEP63, CEP70, CERS2, CERS4, CETN3, CFAP36, CFAP68, CFAP69, CFAP97, CGNL1, CGREF1, CHCHD10, CHCHD7, CHD1, CHD1L, CHD2, CHD4, CHD9, CHEK2, CHID1, CHORDC1, CHPF, CHPT1, CHRNA2, CHST14, CHTF18, CHUK, CIAO2B, CIART, CINP, CKAP2, CKAP2L, CKAP4, CKAP5, CKB, CLCN3, CLGN, CLMN, CLNS1A, CLPTM1L, CLUH, CMC2, CMPK1, CMTR1, CMTR2, CNDP2, CNIH4, CNOT1, CNOT12, CNOT4, CNPPD1, CNST, COA7, COBL, COBLL1, COG3, COG4, COG5, COIL, COL6A1, COL6A2, COLEC12, COMMD10, COMT, COPRS, COPS2, COPS7A, COPZ1, COQ3, COQ4, COQ5, COX10, COX4I1, COX7A2, CPNE2, CPNE7, CPOX, CPSF1, CPSF6, CRAT, CRBN, CREB3L2, CREB3L4, CREBZF, CRELD1, CRELD2, CRLS1, CRYBG1, CS, CSAG1, CSDE1, CSE1L, CSNK1G2, CSRNP2, CTAG2, CTC1, CTDP1, CTDSP2, CTNND1, CTR9, CTSA, CTSH, CTSL, CUEDC1, CUL1, CUL4A, CUL5, CXCL16, CYB561, CYB561A3, CYC1, CYP20A1, CYP39A1, CYTH2, CZIB, D2HGDH, DAG1, DALRD3, DAZAP1, DBI, DBN1, DBT, DCAF12, DCAF6, DCAF7, DCLRE1A, DCLRE1B, DCP2, DDRGK1, DDX1, DDX10, DDX17, DDX18, DDX19A, DDX21, DDX31, DDX41, DDX46, DDX50, DEF8, DEGS1, DEK, DELE1, DENND1C, DENND5A, DGCR2, DGCR6L, DGCR8, DHCR24, DHCR7, DHRSX, DHTKD1, DHX16, DHX32, DHX33, DHX36, DHX37, DHX8, DIDO1, DIP2B, DIPK1A, DIS3, DISP1, DLAT, DLG1, DLST, DMAC1, DMAC2, DMXL2, DNAAF2, DNAJA3, DNAJC10, DNAJC11, DNAJC3, DNASE2B, DNMT1, DNPEP, DNTTIP2, DOCK7, DOP1B, DOT1L, DPAGT1, DPCD, DPH1, DPP7, DR1, DRC4, DSC2, DSCC1, DSP, DTL, DTX2, DTX3L, DUSP11, DUSP16, DUSP3, DYNC1LI1, DYNC2H1, DYNC2I1, DYNC2LI1, DZANK1, E2F3, E2F5, E4F1, EARS2, ECH1, ECHDC3, ECHS1, ECPAS, ECSIT, EDEM1, EDEM3, EDF1, EEA1, EEF1AKMT1, EEF1B2, EEF1D, EEPD1, EFNA1, EFS, EGFL7, EHBP1L1, EHMT1, EIF2AK1, EIF2AK3, EIF2AK4, EIF2B5, EIF2S1, EIF3A, EIF3D, EIF3F, EIF3I, EIF3K, EIF3L, EIF5B, ELAPOR2, ELAVL1, ELF1, EMG1, EML1, EML4, ENAH, ENDOD1, ENO3, ENPP4, ENTPD4, ENTPD6, ENTR1, EPC1, EPG5, EPHA7, EPHX1, EPN2, EPN3, EPRS1, ERBB2, ERBB3, ERBIN, ERCC1, ERCC3, ERCC5, ERI2, ERMP1, ESCO2, ESD, ESPL1, ETFDH, ETV1, EVC, EVI5, EWSR1, EXOSC10, EXOSC7, EXPH5, F2RL1, FAAP100, FAAP20, FAH, FAHD1, FAM114A2, FAM120AOS, FAM149A, FAM151B, FAM174A, FAM177B, FAM220A, FAM241A, FAM50A, FAM91A1, FANCF, FANCI, FARSB, FASN, FASTKD1, FASTKD4, FAT1, FBL, FBXL3, FBXL5, FBXO30, FBXO42, FBXO5, FCHO2, FGFRL1, FHIP2B, FKBP10, FKBP15, FLNA, FLNB, FN1, FNBP4, FNDC3A, FNDC3B, FOCAD, FOLH1, FOXA1, FOXJ3, FOXM1, FOXN2, FOXRED2, FRAS1, FRG1, FTH1, FTL, FXYD3, FYCO1, FYRD1, FYTTD1, FZD6, G3BP1, GAA, GAGE1, GAGE12H, GALE, GALNT1, GALNT11, GANC, GAPVD1, GARS1, GART, GATD1, GBE1, GBF1, GCA, GCAT, GCC2, GCDH, GCN1, GCNT1, GDI1, GDPGP1, GEMIN4, GEMIN5, GET3, GFM2, GGA2, GGH, GHITM, GHR, GIPC1, GLB1, GLG1, GLMP, GLO1, GLRX5, GLUL, GLYR1, GM2A, GMEB2, GMPR, GMPS, GNA11, GNAI3, GNAS, GNB1, GNL3, GNPTAB, GOLGA1, GOLGA3, GOLGA4, GOLGA5, GOLGA7, GOLGA8A, GOLGB1, GOLM1, GON4L, GOT2, GPAM, GPANK1, GPATCH2, GPATCH2L, GPATCH4, GPATCH8, GPC4, GPD2, GPHN, GPN1, GPR108, GPR158, GPRIN2, GPX1, GRIN3A, GRSF1, GSK3B, GSKIP, GSPT1, GSR, GSTO1, GSTZ1, GTF2H3, GTF2IRD1, GTPBP10, GTSE1, GUF1, GUSB, H1-0, H2AZ1, H2BC12, H2BC21, H3-3B, HADH, HADHB, HAGH, HAGHL, HARBI1, HARS1, HAUS1, HCFC1, HCFC1R1, HDAC1, HDAC2, HDHD3, HDLBP, HEATR1, HEATR5B, HEBP2, HECTD1, HECTD4, HELQ, HELZ, HEMK2, HERC1, HERC2, HEXB, HGD, HGSNAT, HIBCH, HID1, HIGD1A, HIVEP1, HJURP, HLA-A, HLA-B, HLA-C, HLA-DQB1, HLA-F, HMCES, HMGA1, HMGXB3, HMGXB4, HNRNPF, HNRNPH3, HNRNPL, HNRNPU, HOMER2, HOXB13, HP1BP3, HPF1, HPRT1, HPS1, HPS3, HPS4, HSBP1, HSBP1L1, HSD17B10, HSD17B14, HSD17B4, HSP90AA1, HSP90B1, HSPA1B, HSPA1L, HSPA5, HSPA9, HSPD1, HSPH1, HTATSF1, HTT, IARS2, ICE1, ID3, IFITM2, IFT172, IFT74, IFT88, IGF2R, IL17RB, IL17RC, ILF2, ILF3, ILRUN, IMPACT, INO80, INPP5B, INPPL1, INSIG2, INTS1, INTS10, INTS11, INTS2, INTS5, IPO5, IPO9, IQCB1, IQGAP2, IRAK1, IREB2, IRF3, IRX3, ISG15, ISG20L2, ITCH, ITGB1, ITM2C, ITPR3, ITSN2, IVD, JAG2, JMJD1C, JUND, JUP, KANSL1, KANSL2, KAT14, KAT2B, KCNJ11, KCNN2, KCTD18, KCTD20, KCTD3, KDM3B, KDM4A, KDM4B, KDM4C, KDM5A, KDM5C, KDM7A, KEAP1, KGD4, KIAA0586, KIAA1143, KIAA1217, KIAA1755, KICS2, KIF16B, KIF20A, KIF3C, KIF5B, KLHDC4, KLHDC9, KLHL18, KLHL27, KLK3, KLK4, KMT2C, KMT5B, KNL1, KPNA1, KPNA2, KRABD5, KRI1, KRR1, KRT8, KTN1, L2HGDH, L3MBTL2, LAD1, LAMA3, LAMA5, LAMB2, LAMC1, LAPTM4A, LAPTM4B, LARS1, LATS1, LBR, LCP1, LDAF1, LDHB, LETM1, LETMD1, LGALS8, LGMN, LHPP, LIFR, LIMCH1, LINS1, LIPA, LLGL1, LLGL2, LMAN1, LMBRD1, LMTK2, LONP1, LONP2, LONRF1, LONRF2, LPIN3, LRCH1, LRP1, LRP3, LRP8, LRRC56, LRRC8D, LRSAM1, LSG1, LSM2, LSM4, LSS, LTA4H, LTBP3, LTBP4, LYAR, LYPLAL1, LYRM4, LYSMD3, MACF1, MACROD1, MACROH2A1, MAEA, MAGEA3, MAGEA6, MAGED1, MAGEF1, MAMDC4, MAML1, MAML3, MAN1B1, MAN2B1, MANBA, MAOA, MAP1B, MAP1S, MAP4, MAP4K4, MAPK1IP1L, MAPRE2, MAPT, MARCHF2, MARCHF6, MARK3, MARVELD2, MAST2, MAT2A, MAVS, MBD4, MBIP, MBOAT7, MCAT, MCCC1, MCEE, MCM2, MCM3, MCM4, MCM7, MCM8, MCPH1, MCTS1, MCUR1, MDH2, MDN1, ME1, ME2, MEAF6, MECR, MED13, MED16, MED23, MED29, MED30, MED4, MELK, MESP1, METTL13, METTL21A, METTL22, METTL25B, METTL26, METTL3, METTL4, METTL8, MFHAS1, MFN1, MFSD1, MGA, MGAT1, MIA3, MICAL1, MIER1, MIMS2, MINDY1, MIPEP, MKI67, MKKS, MKNK1, MKNK2, MLH1, MLPH, MLST8, MLXIP, MMAB, MMADHC, MME, MMP15, MMS19, MMUT, MOCOS, MOCS2, MOGS, MORF4L1, MOV10, MPC2, MPHOSPH6, MPHOSPH8, MPHOSPH9, MPLKIP, MPP2, MPRIP, MRM3, MRNIP, MRPL10, MRPL16, MRPL18, MRPL23, MRPL28, MRPL32, MRPL35, MRPL37, MRPL39, MRPL47, MRPL52, MRPL9, MRPS30, MRPS31, MRPS9, MRS2, MSH3, MTARC1, MTARC2, MTCH2, MTF2, MTFR1, MTHFD1, MTIF3, MTMR12, MTMR4, MTNAP1, MTRF1L, MTRR, MTSS2, MUS81, MYBBP1A, MYC, MYCBP2, MYEF2, MYG1, MYH14, MYH9, MYL6, MYLIP, MYLK, MYO10, MYO18A, MYO1C, MYO5A, MYO5C, MYO6, MYO9B, MYSM1, MZT1, N4BP2, NAALADL2, NACC1, NADSYN1, NANS, NAP1L1, NAPEPLD, NARS1, NAT10, NAT14, NAXE, NBN, NBPF1, NBR1, NCAM2, NCAPD2, NCAPG, NCAPH2, NCBP1, NCK1, NCKAP1, NCOA2, NCOA6, NCOR1, NCOR2, NCSTN, NDC80, NDRG1, NDUFA10, NDUFA6, NDUFAF1, NDUFB5, NDUFS4, NEDD4L, NEK2, NEK4, NEK6, NEK9, NEMF, NETO1, NEU3, NF1, NFIC, NFKBIL1, NHSL3, NINJ1, NIPA2, NIPBL, NIPSNAP2, NIPSNAP3A, NISCH, NKAPD1, NKX3-1, NLE1, NLRX1, NME3, NOB1, NOC2L, NOC3L, NOL10, NOLC1, NOM1, NONO, NOP53, NOTCH2, NOTCH3, NPAT, NPC1, NPDC1, NPHP3, NPLOC4, NPM1, NPRL3, NQO2, NR1D2, NRBF2, NRBP2, NRDC, NRP1, NSD1, NSDHL, NSFL1C, NSMAF, NSUN2, NSUN4, NT5C3B, NTAQ1, NUCB1, NUCB2, NUCKS1, NUCLEOLIN, NUDCD1, NUDCD3, NUDT12, NUDT8, NUFIP2, NUMB, NUP133, NUP153, NUP155, NUP160, NUP205, NUP210, NUP50, NUP54, NUP58, NUP93, NUP98, NUSAP1, NVL, ODF2, OLA1, OLFM2, OPA1, OPLAH, OPN3, ORC4, OSBP, OSBPL5, OSBPL8, OSCP1, OTUB1, OXA1L, OXNAD1, P3H4, P4HB, P4HTM, PABPC1, PAICS, PAK2, PAN2, PAPOLA, PARK7, PARL, PARP10, PARP9, PARVB, PATJ, PBK, PBXIP1, PCM1, PCMT1, PCNT, PCNX2, PCNX3, PCNX4, PDCD11, PDCD4, PDCD6IP, PDE12, PDE8A, PDHX, PDIA3, PDIA4, PDIA6, PDLIM5, PDS5B, PDSS2, PDZD8, PEMT, PEPD, PER1, PER3, PEX16, PEX2, PEX26, PFAS, PFDN1, PFKFB4, PFKP, PGAP6, PGD, PGLS, PGM1, PGM3, PHC1, PHF1, PHGDH, PHIP, PHKA1, PHKB, PHPT1, PI4KA, PI4KB, PIAS1, PIEZO1, PIGG, PIGN, PIGO, PIGT, PIH1D1, PIK3C2A, PIK3C3, PIK3CB, PIK3IP1, PIK3R1, PIK3R3, PIK3R4, PIKFYVE, PIM3, PITRM1, PJA1, PJA2, PKD1, PKM, PLAA, PLCB4, PLCG1, PLEC, PLEKHA6, PLEKHG2, PLEKHH1, PLIN3, PLPP2, PLS3, PLXNB2, PLXNB3, PMS2, PNISR, PNN, PNP, PNPLA4, PNPLA6, PNPLA7, POLB, POLDIP2, POLDIP3, POLE4, POLI, POLR1A, POLR1E, POLR2A, POLR2E, POLR2J, POLR3A, POLR3D, POLR3G, POM121, POMGNT1, POMP, POMT1, POP1, POP7, POR, PPA2, PPFIBP1, PPFIBP2, PPHLN1, PPIA, PPIE, PPM1G, PPP1CC, PPP1R26, PPP2R2A, PPP2R2D, PPP2R5C, PPP3CA, PPP6R2, PPRC1, PRAME, PRCP, PRDM10, PRDX3, PRDX5, PRDX6, PREP, PRIM1, PRIM2, PRIMPOL, PRKAB1, PRKACB, PRKAG2, PRKAR1A, PRKAR2A, PRKCA, PRKDC, PRMT2IP, PRMT3, PROM2, PRP4K, PRPSAP2, PRR36, PRRC2A, PRRC2C, PRUNE2, PSAP, PSEN1, PSMA4, PSMB5, PSMB6, PSMB7, PSMC3, PSMC4, PSMC6, PSMD3, PSME2, PSMF1, PSMG1, PSPC1, PSPH, PSRC1, PTCD3, PTEN, PTER, PTGES2, PTGFRN, PTGR3, PTK2B, PTK7, PTMA, PTMS, PTPA, PTPN12, PTPN3, PTPRF, PTPRJ, PTPRM, PTPRR, PTPRS, PTTG1IP, PUM1, PWWP3A, PXDN, PXN, PYCR3, PYGB, PYGO2, QSER1, QSOX1, R3HCC1, R3HCC1L, R3HDM2, RAB11FIP3, RAB3GAP1, RABEP2, RABGGTA, RABL6, RACGAP1, RACK1, RAD18, RALA, RALY, RANBP6, RAPGEF2, RAPGEF3, RARS1, RASEF, RB1CC1, RBBP6, RBL2, RBM10, RBM12B, RBM25, RBM3, RBM47, RBM6, RBMX, RCAN3, RCBTB1, RCL1, REEP3, REEP5, REPS1, RESF1, RETREG1, RETSAT, REXO1, RFX7, RFXANK, RHBDF1, RHOC, RHOD, RHOT1, RHOT2, RIC8A, RIF1, RINT1, RIPOR2, RIT1, RMI1, RNF114, RNF121, RNF149, RNF213, RNF34, RNF40, RNH1, RNPEPL1, ROCK2, RPA2, RPF1, RPL10, RPL10A, RPL12, RPL13, RPL13A, RPL14, RPL18, RPL19, RPL22, RPL35, RPL37, RPL38, RPL4, RPL5, RPL6, RPL8, RPL9, RPLP0, RPLP2, RPN2, RPRD1B, RPS12, RPS15A, RPS19, RPS24, RPS27L, RPS29, RPS3A, RPS6, RPS6KA1, RPS6KL1, RPS7, RPS8, RPSA, RRBP1, RRM2, RRP1, RRP12, RRP7A, RSAD1, RSL1D1, RSU1, RTF2, RTN3, RUVBL2, SACK1D, SACK1H, SACM1L, SAFB2, SAMD11, SAMHD1, SAMM50, SARS1, SAXO6, SBDS, SBF2, SBNO1, SBNO2, SCAF11, SCAMP1, SCARB1, SCFD2, SCLT1, SCRIB, SCRN2, SCYL1, SCYL2, SDC1, SDCCAG8, SDF2L1, SDHA, SDHAF4, SDHC, SDR39U1, SEC14L1, SEC16A, SEC23A, SEC23IP, SEC24C, SEC24D, SEC63, SEH1L, SEL1L3, SELENOM, SELENON, SELENOO, SEM1, SEMA3C, SEMA3F, SEMA4B, SENP2, SENP7, SEPTIN11, SEPTIN9, SERBP1, SERINC2, SERINC3, SERINC5, SERPINB6, SETD9, SETDB2, SETX, SEZ6L2, SF3B1, SFPQ, SGPL1, SGSM2, SH2B2, SH3BP4, SH3TC1, SHISA4, SHMT1, SHQ1, SHROOM3, SIGIRR, SIM2, SIRT1, SKA1, SKIC2, SKIC3, SKIL, SLAIN1, SLC10A3, SLC10A7, SLC12A2, SLC12A8, SLC16A1, SLC17A5, SLC19A1, SLC20A2, SLC22A3, SLC25A1, SLC25A20, SLC25A22, SLC25A23, SLC25A27, SLC25A3, SLC25A38, SLC25A45, SLC25A5, SLC25A6, SLC26A11, SLC26A2, SLC29A3, SLC2A4RG, SLC30A9, SLC33A1, SLC35B2, SLC35D4, SLC35E2B, SLC37A1, SLC37A3, SLC37A4, SLC38A10, SLC38A2, SLC38A6, SLC38A9, SLC39A10, SLC39A11, SLC39A13, SLC39A6, SLC39A7, SLC39A8, SLC3A2, SLC41A3, SLC44A2, SLC44A4, SLC4A3, SLC4A4, SLC4A7, SLC5A6, SLC67A1, SLC9A2, SLC9D1, SLIRP, SLU7, SMAD5, SMARCA5, SMARCD1, SMC5, SMC6, SMCR8, SMIM29, SMNDC1, SMPD2, SMYD2, SNAP23, SNAPC2, SNAPC4, SND1, SNN, SNRNP48, SNU13, SNX17, SNX19, SNX25, SNX6, SOAT1, SOD1, SON, SORBS1, SORD, SORL1, SOWAHB, SP110, SP3, SPAG1, SPATA20, SPATS2, SPATS2L, SPC24, SPCS1, SPDEF, SPDL1, SPG7, SPICE1, SPINT2, SPON2, SPOUT1, SRA1, SRD5A1, SREBF1, SREBF2, SRM, SRP14, SRPK2, SRPRA, SRRD, SRRM2, SRRT, SRSF11, SRSF4, SRSF7, SRSF9, SSB, SSBP4, SSR1, SSX2IP, ST3GAL4, STAG2, STAP2, STARD3, STAU2, STEAP2, STIP1, STK36, STK38, STMP1, STN1, STOML2, STRN3, STT3A, STX8, STXBP2, SUGT1, SUMF2, SUN1, SUOX, SUPT16H, SUPT20H, SURF2, SURF6, SUZ12, SWAP70, SYAP1, SYCE3, SYNE2, SYNE4, SYTL2, TACC1, TACC2, TACC3, TAF1B, TAF1C, TAF2, TAF7, TAFAZZIN, TALDO1, TANC1, TANGO6, TAOK3, TAPBP, TARS1, TASOR2, TATDN1, TBC1D1, TBC1D17, TBC1D25, TBC1D30, TBC1D9B, TBCC, TBCD, TBCK, TBL1XR1, TBL3, TC2N, TCEA2, TCF19, TCIRG1, TCTN3, TDG, TEAD2, TEX2, TFAM, TFG, TFRC, TGOLN2, TGS1, THAP7, THNSL1, THOC1, THOC2, THOC3, THRAP3, TIGD2, TIMELESS, TIMM22, TIMMDC1, TIPIN, TJP1, TJP2, TKT, TLN1, TM7SF2, TM9SF2, TM9SF3, TMC4, TMED5, TMED9, TMEM106C, TMEM116, TMEM120A, TMEM120B, TMEM126A, TMEM131, TMEM132A, TMEM134, TMEM161A, TMEM175, TMEM177, TMEM182, TMEM183A, TMEM184A, TMEM185B, TMEM187, TMEM209, TMEM245, TMEM259, TMEM39A, TMEM52, TMEM63A, TMEM65, TMEM67, TMEM70, TMEM81, TMEM87A, TMEM97, TMOD3, TMPO, TMPRSS2, TMT1A, TNFRSF10A, TNFRSF10B, TNFRSF10D, TNFRSF19, TNFRSF21, TNIP1, TNIP2, TNK1, TNKS2, TNNT2, TNRC18, TOMM40, TOMM7, TOMM70, TOP1MT, TOP2A, TOP3B, TOPBP1, TOR1AIP1, TOR2A, TP53, TP53BP1, TP53BP2, TP53RK, TPD52, TPI1, TPM3, TPMT, TPR, TPX2, TRABD, TRAFD1, TRAPPC10, TRAPPC8, TRDMT1, TRIM24, TRIM25, TRIM28, TRIM33, TRIM36, TRIM38, TRIM47, TRIO, TRMT10C, TRMT13, TRNT1, TRPM4, TRPV6, TRUB1, TSC1, TSC22D1, TSC22D3, TSEN15, TSEN54, TSKU, TSLIG3B, TSPO, TSPYL4, TSSC4, TTC12, TTC17, TTC21B, TTC3, TTC38, TTC5, TTLL12, TUBA1A, TUBB4B, TUBD1, TUBE1, TUBG1, TUBGCP6, TULP3, TVP23B, TXLNG, TXNDC11, TXNRD2, TYMP, TYW1, TYW3, U2SURP, UAP1L1, UBA6, UBAP2, UBAP2L, UBC, UBE2H, UBE2J1, UBE2O, UBE2Q1, UBE2Q2, UBIAD1, UBP1, UBQLN4, UBR1, UBR2, UBR4, UBTD2, UBXN2A, UBXN4, UCK1, UFSP2, UGGT1, UGT2B15, ULK2, UMPS, UPF3A, UPRT, UQCRB, UQCRC1, URB1, URI1, USE1, USO1, USP10, USP16, USP18, USP28, USP32, USP34, USP36, USP47, USP5, USP9X, USP9Y, UTP11, UTP20, UTP23, UTP25, UTP6, UTRN, VANGL1, VARS1, VARS2, VBP1, VCF1, VCP, VDR, VEGFA, VEZT, VGLL4, VIPAS39, VPS11, VPS13A, VPS13B, VPS13C, VPS13D, VPS26A, VPS37C, VPS41, VPS52, VPS72, VPS8, VRK2, VRK3, VSIG10L, VTA1, VWA8, WAPL, WASF2, WASHC4, WBP1L, WDR1, WDR13, WDR18, WDR19, WDR3, WDR33, WDR35, WDR36, WDR44, WDR46, WDR54, WDR55, WDR62, WDR73, WDR91, WDSUB1, WFS1, WIZ, WNK1, WRNIP1, WSB1, WWC1, WWP1, XIAP, XPO5, XPO6, YEATS2, YIPF1, YTHDC2, YTHDF2, YTHDF3, YWHAG, ZBED11, ZBTB21, ZBTB35, ZC3H12A, ZC3H13, ZC3H15, ZC3H3, ZDHHC12, ZDHHC13, ZDHHC16, ZER1, ZFP62, ZFR, ZFYVE16, ZFYVE19, ZFYVE26, ZGPAT, ZHX3, ZMPSTE24, ZMYM1, ZMYND8, ZNF100, ZNF133, ZNF138, ZNF142, ZNF143, ZNF160, ZNF195, ZNF207, ZNF211, ZNF239, ZNF24, ZNF266, ZNF28, ZNF317, ZNF318, ZNF335, ZNF41, ZNF418, ZNF430, ZNF441, ZNF470, ZNF480, ZNF519, ZNF561, ZNF570, ZNF586, ZNF598, ZNF610, ZNF614, ZNF623, ZNF646, ZNF672, ZNF675, ZNF682, ZNF692, ZNF708, ZNF714, ZNF717, ZNF768, ZNF800, ZNF814, ZNF83, ZNF839, ZNF91, ZNF92, ZNFX1, ZNG1B, ZNG1E, ZP3, ZRANB2, ZSCAN18, ZSCAN2, ZSCAN29, ZSCAN31, ZSWIM1, ZWINT, ZYX
